Paper: PMC11822064
Gene lists read by software from the paper's tables and supplementary files (Rummagene). Names were converted to human gene symbols, whatever the organism studied; row order is not kept.

Column: 41598_2025_89369_MOESM3_ESM.xlsx-Sheet1-PLA2R1
Genes (216): EZH2 UBE2D1 CBX6 MAPKAPK2 ABL1 MAPK11 CCNE2 VASH1 ANAPC2 ZMPSTE24 KAT6A CDC26 TFDP2 POT1 CDK6 ERF RB1 ZMIZ1 RWDD1 PHC3 FOS MAGEA2B CDC23 NUP62 MME HRAS RBBP4 RSL1D1 MINK1 MAPK10 MAPK9 PHC2 UBA52 B2M MAP3K5 TERT UBB NEK6 NUAK1 BMAL1 FZR1 CCNA2 SMC6 SRF MNT EHMT2 NFKB1 WNT16 FOXM1 TNRC6A UBN1 PAWR ATM HIRA HLA-G ZNF277 SP1 IGF1R CCNE1 SOD1 LIMS1 RNF2 CBX4 CTC1 ARG2 RPS27A MAGEA2 TERF2 ANAPC4 CCNA1 CXCL8 RING1 MAP2K4 UBE2S YPEL3 MOV10 MRE11 LMNB1 ATR TXN CDC16 CDKN2C CDKN1B ANAPC7 E2F3 ABI3 CDKN2A RPS6KA1 MAPK7 SUZ12 LMNA BMPR1A TINF2 ROMO1 TERF2IP SMC5 CABIN1 NSMCE2 WRN TNRC6B RPS6KA2 MDM4 OPA1 CDKN1A PNPT1 BGLAP E2F1 PRELP MAP2K6 SIRT1 NEK4 RBBP7 YBX1 ANAPC1 TBX2 CDKN2B PDCD4 KDM6B TNIK IL6 ZKSCAN3 NF1 ID1 MAPK14 CBX2 PRKCD EP400 IFNB1 CDC27 PRMT6 ANAPC10 MAP3K3 MIF NPM1 CBX8 VENTX MAPK8 RELA MAP4K4 CEBPB TWIST1 PHC1 AGO1 AGO3 CALR BMI1 CITED2 JUN PML ANAPC15 ING2 BCL6 TP53 RPS6KA3 EHMT1 CDK1 E2F2 MORC3 MAP2K1 ACD CHEK2 DNAJA3 NOX4 MAP2K7 KAT5 ANAPC5 BRCA2 CDK2 IL1A AKT3 BCL2 KIR2DL4 TNRC6C TFDP1 ERCC1 SERPINE1 SLC30A10 PTEN CDKN2D PLK2 HMGA1 WNT1 MAPK1 ETS1 NBN ULK3 ASF1A CDK4 ANAPC16 TBX3 CHEK1 STAT3 FBXO5 MAP2K3 UBC RAD50 IGFBP7 MDM2 SPI1 TERF1 EED SCMH1 RBL1 CGAS HMGA2 AGO4 TP63 ANAPC11 MAPKAPK3 MAPK3 MAPKAPK5 ETS2 ID2 UBE2E1 EEF1E1 UBE2C

Column: 41598_2025_89369_MOESM4_ESM.xls-Sheet1-gene
Genes (7): EZH2 MAP4K4 TFDP1 CHEK1 NOX4 MAPK10 SERPINE1
